Paper: PMC3322427
Source: Rummagene, which extracts columns of genes from supplementary tables. Genes are given as human symbols even where the study used another organism, and not in the table's order.

Column: v1.xml-Table_1-Genesymbol
Genes (59): ACTA2, BNC2, CD163L1, CD9, CNTNAP2, CYB561, DACH1, DKK1, DNER, DUSP6, EGFLAM, ELAPOR1, EMILIN2, EYA4, FAM43B, FOXC1, FRMD4A, FRMD6, GAGE5, GNG8, GPM6B, GTSF1, HMX2, HOXD10, LDB2, LPAR1, LRP4, LRRC26, LRRN2, LUM, MAGEA10, MGST1, NELL1, NPY, PDZRN3, PNCK, PNMA3, PPP2R2B, PPP2R2C, PPP4R3C, PRKCA, PROM1, PRSS12, RAC2, RET, RIPPLY3, RNF175, ROBO2, SCG5, SERPINA5, SGK1, SIX6, SNX10, SYT13, TCEAL2, TMEM100, TNFAIP6, TNNT1, VIP

Column: v1.xml-Table_2-Genesymbol
Genes (12): AXIN2, CNTNAP2, CTNNB1, DKK1, DNER, EMILIN2, FOXC1, NPY, PPP2R2C, PRKCA, ROBO2, VIP

Column: v1.xml-Table_3-Embryonicdevelopment
Genes (11): CD9, DKK1, FOXC1, HMX2, HOXD10, LPAR1, LRP4, RAC2, RET, ROBO2, VIP

Column: v1.xml-Table_3-Neuronal_cellmorphology
Genes (16): ACTA2, CD9, CNTNAP2, DKK1, DNER, LPAR1, LUM, PPP2R2C, RET, ROBO2, SCG5, SERPINA5, SGK1, SYT13, TNNT1, VIP

Column: v1.xml-Table_3-Cellular_growthproliferation
Genes (16): CD9, DACH1, DKK1, EMILIN2, FOXC1, HMX2, LPAR1, LUM, NPY, PPP2R2C, PRKCA, RAC2, RET, SIX6, TNFAIP6, VIP

Column: v1.xml-Table_3-Celldeath
Genes (15): CD9, DACH1, DKK1, DUSP6, EMILIN2, LPAR1, MGST1, NELL1, PPP2R2B, PRKCA, RAC2, RET, SCG5, SGK1, VIP

Column: v1.xml-Table_4-Gene_symbol
Genes (91): ACTA2, ASMTL, BNC2, CALML4, CAMK2B, CARD10, CD163L1, CD9, CD99, CNTNAP2, CREB5, CYB561, DACH1, DCN, DKK1, DNER, DUSP6, EGFLAM, ELAPOR1, EMILIN2, EPHA2, EYA4, FAM43B, FAM89A, FOXC1, FRMD4A, FRMD6, FSTL5, GAGE12G, GAGE12I, GAGE4, GAGE5, GAGE6, GDF15, GNG3, GNG8, GPM6B, GTSF1, HES4, HMX2, HOXD10, KCNT1, LDB2, LPAR1, LRP4, LRRC26, LRRN2, LRRN3, LUM, MAGEA10, MAP7D2, MGST1, NELL1, NPY, PAGE5, PDZRN3, PLPP2, PNCK, PNMA3, PPP2R2B, PPP2R2C, PPP4R3C, PRKCA, PROM1, PRSS12, RAC2, RET, RGS11, RHBDF1, RIPPLY3, RIT2, RNF175, RNF212, ROBO2, SCG5, SERPINA5, SGK1, SGPP2, SIX6, SNX10, SPP1, SYT13, TCEAL2, TFPI2, TM4SF1, TM4SF4, TMEM100, TNFAIP6, TNNT1, VIP, ZNF467

Column: v1.xml-Table_5-Gene_symbol
Genes (48): ACTA2, BNC2, CALML4, CD44, CD9, CD99, CNTNAP2, CREB5, CYB561, DUSP6, EGFLAM, EMILIN2, EYA4, FAM89A, FRMD4A, GAGE12G, GAGE12I, GAGE4, GAGE5, GAGE6, GDF15, GNG8, GTSF1, ITGB5, LPAR1, LRP4, LUM, MGST1, NPY, PAGE5, PNMA3, PRKCA, PROM1, PRSS12, RASL11B, RET, RHBDF1, RIT2, RNF212, ROBO2, SPP1, TFPI2, TM4SF1, TM4SF4, TMEM100, TNFAIP6, TNNT1, VIP

Column: v1.xml-Table_6-Gene_symbol
Genes (113): ACTA2, AGTR1, ARHGAP36, ASMTL, BNC2, CALCB, CALML4, CAMK2B, CARD10, CD163L1, CD44, CD99, CHD5, CNTNAP2, CREB5, CYB561, DACH1, DBH, DCN, DKK1, DNER, DPYSL3, DUSP6, EGFLAM, ELAPOR1, EML2, EPAS1, EPHA2, EYA4, FAM20C, FAM43B, FAM89A, FLNC, FOXC1, FRMD4A, FRMD6, FSTL5, GAGE12I, GAGE2B, GAGE6, GAGE7, GDF15, GNG3, GNG8, GPM6B, GYG2, HES4, HMX2, HOXD10, ID2, IGFBP3, INSM2, ISLR2, ITGA2B, ITGB5, ITPR3, KCNT1, LDB2, LINGO1, LPAR1, LRRC26, LRRN2, LRRN3, LUM, MAP7D2, MGST1, NELL1, NEUROG2, NNAT, NPY, PAGE5, PLPP2, PNCK, PNMA3, PPP2R2B, PPP2R2C, PRKCA, PROM1, PRSS12, PTH1R, RAC2, RASL11B, RET, RGS11, RHBDF1, RIPPLY3, RIT2, RNF175, RNF212, SCG5, SERPINA5, SGK1, SGPP2, SIX6, SLC18A1, SLITRK6, SNX10, SPP1, SYT13, TCEAL2, TEAD2, TFPI2, TM4SF1, TM4SF4, TMEM100, TMEM229A, TMEM54, TMEM74B, TNNT1, TRIL, UBE2J2, VIP, ZNF467
